Gene lists read by software from the paper's tables and supplementary files (Rummagene). Names were converted to human gene symbols, whatever the organism studied; row order is not kept.

Genes (15): CTC1 MDM4 NAF1 NHP2 NOP10 NPM1 PARN POT1 RPA1 RTEL1 STN1 TERT TINF2 WRAP53 ZCCHC8
Column: tmh-2024-0051-0005-540109.nxml-Table_1-Protein

Paper: PMC11452174
